Source: Rummagene, which extracts columns of genes from supplementary tables. Genes are given as human symbols even where the study used another organism, and not in the table's order.

Genes (223): AARS1, ABHD17B, ABHD18, ACAT2, ACOT7, ACSL5, ADAMTS5, AGBL3, AK3, AKT1, ALOX15B, ANKRD13D, AP1AR, ARHGAP24, ARHGEF3, ARHGEF40, ARID5A, ARL15, ARL6IP5, ARMC8, ASB2, ASPM, ATP2B1, BPHL, BRCA2, BTBD1, BTN3A2, C19orf12, CACNA2D3, CALHM6, CARD19, CCNA2, CCNB2, CCNG2, CD1C, CD38, CD40, CDC20, CDC42SE1, CDC6, CDC7, CDCA2, CDCA7L, CEBPD, CEP89, CHD1L, CHEK1, CHI3L2, CLEC12A, CLEC12B, CLEC1B, CLIC4, CMTM7, CNBP, CNOT6L, CNPY3, CNST, COX19, CPEB2, CTBP2, CYRIA, DAAM2, DCAF8, DCUN1D3, DDIAS, DENND10, DHX34, DNAAF9, DPEP2, DUSP19, EED, EIF4E, EPHX1, ERGIC1, ERN1, ETS2, EXOC5, FARP2, FCHO1, FKBP4, FOXM1, GLIPR1, GLRX2, GMNN, GNAI2, GPHRB, H2AC11, H2BC11, H2BC17, H3C10, H4C13, H4C9, HCFC2, HEBP2, HGD, HOMER3, HPF1, HRH2, IER3, IFNGR1, IKBIP, IL12RB1, IPO11, IPO8, JARID2, JDP2, KIAA2013, KIF11, KIFC1, KLF2, LAMB2, LILRA2, LIMK1, LYVE1, MAML3, MAP3K15, MAP3K3, MAPK8IP3, MAPKAP1, MED1, MERTK, MRPL23, MTFMT, MYCT1, MYO9B, NAA15, NCLN, NDRG1, NECAB2, NEDD1, NEXN, NOMO1, NUP107, OGFRL1, OTX1, PALM2AKAP2, PARP11, PAWR, PCSK5, PDCD1LG2, PDRG1, PECAM1, PFKP, PHF24, PIGX, PLCB1, PLCH1, PLK4, PLOD1, PLPP1, PLPPR2, PLXNA2, POLR3D, PPM1F, PRKACA, PRKAR1B, PRR5L, PSTPIP1, PUM1, RAB30, RANGAP1, RAP1B, RECQL, RHOB, RMI2, RNASEH2B, RNF115, RNF141, RSPH3, RUNX2, SDC2, SEMA3C, SEPTIN4, SGK1, SGO2, SIGLEC7, SLAMF7, SLC11A1, SLC12A9, SLC16A5, SLC25A11, SLC2A5, SLC2A6, SLC37A1, SLC9D1, SMC6, SMIM35, SMYD3, SPCS1, SPECC1L, SPP1, SRP9, STARD4, STRADA, TARS1, TIMELESS, TLE3, TMEM169, TNFRSF10C, TNFRSF1B, TNFSF8, TNXB, TPD52L2, TRIM8, TRIOBP, TTC9, TVP23B, TXNL4B, UBA6, UBAC2, UBR1, UBTD1, UBXN11, USP1, VDAC3, VIPR1, VWA5A, WDR7, ZDHHC20, ZFP36L2, ZMAT1, ZMIZ1, ZNF45
Column: mmc6.xlsx-BNT162b2_V2A_vs_V2B-Correlation_stronger_than_0_32_are_P_0_05_None_detected_at_FDR_0_1
Caption: antigen presentation-related BTMs and the proportion of AIM+CD4+ T cells at V2B (Figure S4A, **Table S5**)  Table S5. Correlation between multi-omics data pre- and post-vaccination with antigen-specific antibody and T cell responses at V2B and V3B, related to Figure 5

Genes (215): ABCA2, ABRACL, ACSS2, ACTR2, ADAMTS6, ADCK1, ADI1, AGAP1, ANGPT1, ARRDC4, ARSK, ATP6V1E1, ATP6V1G1, BIVM, BLOC1S2, BORCS5, BPHL, C18orf21, CA5B, CACYBP, CADM2, CALHM5, CCDC127, CCDC152, CCDC90B, CCL8, CCND1, CCSER1, CCSER2, CD24, CD8B, CD9, CDCP1, CETN2, CHRNB1, CLEC4C, CNOT7, COA7, COL13A1, COL5A3, COL6A3, CRAMP1, CREB3L2, CXXC5, DACH1, DHFR, DLG4, DNAJA2, DPH6, DUSP3, DUSP4, DYNC2LI1, EAF2, ENSA, ESCO2, ESYT2, EVA1C, EXD3, EXOC3, FAAP24, FAM111B, FAM161A, FEZ1, FGFRL1, FLT4, FN3KRP, FNTB, FOXN3, FUNDC1, GALNT5, GHITM, GIN1, GOLGA3, GPR68, GPR84, GPRIN3, GRIN3A, GSTCD, HARS2, HAUS7, HHAT, HOPX, IGHMBP2, IKZF4, IL10, IL2RB, IL33R, IL4I1, ING2, KIF5C, LACTB, LAX1, LDOC1, LGALS12, LGALS9B, LGALS9C, LRIG1, LRRC8B, MATK, MED4, MERTK, METTL26, MFN1, MIEN1, MIMS1, MMRN1, MOB3B, MRPS15, MTCL1, MYO1B, NACC2, NCR3, NEK11, NFYB, NIPAL1, NIPAL2, NLRC3, NMUR1, NUDT21, NUP35, NUP62CL, OCEL1, OR52K2, P2RX1, P2RY14, PAFAH2, PBX3, PDZD4, PDZD8, PELI3, PHLDB2, PHYH, PIK3CB, PKIG, PLEKHA2, POFUT3, POLH, POPDC2, PPIL1, PRKACB, PRMT9, PRTN3, PRXL2C, PSAT1, PTCH1, PTGDR, PTPRN, RAB4A, RAD51, RAD54L2, RBM45, RDH11, REST, RGS1, RNF166, RO60, RORC, RRP9, RSU1, RTL6, RWDD2B, RWDD3, S1PR2, SAMM50, SAXO6, SCN3A, SCRN1, SEMA4C, SEPTIN11, SH2D1B, SLC18A2, SLC25A42, SLC41A3, SMAD3, SMIM14, SPINT2, SPTSSB, STS, TBC1D8, TCEANC, TEX10, THBD, THEMIS, TIMD4, TJP3, TLK1, TMC4, TMEM141, TMEM53, TNFRSF18, TNFRSF4, TTC39C, TWSG1, ULK3, USE1, VPS33B, VPS35, VWA5A, WAPL, WDR59, WDR5B, WDR83, WDR86, WRAP53, ZBTB16, ZC3HC1, ZDHHC8, ZNF212, ZNF385D, ZNF554, ZNF575, ZNF784, ZNF813, ZNF831, ZSCAN20
Column: mmc6.xlsx-All_samples_V0_cor_with_V3B-Correlation_stronger_than_0_35_are_P_0_05_those_stronger_than_0_49_are_FDR_0_1

Genes (231): AARS1, ABRACL, ABRAXAS1, ACADVL, ACER3, ACSL5, ACTR3B, ADAMTS17, AGBL5, AIG1, ANXA7, AP1B1, APOBEC3C, ARID2, ARL2, ARL6IP5, ARRDC4, ATG4A, ATP1B1, ATP5PF, AZIN2, B3GALNT2, BCOR, BDH1, BPNT1, C20orf204, CALD1, CAND2, CAPN12, CBR1, CCDC180, CCDC62, CD36, CD9, CDCA5, CELSR2, CFAP20, CHPF, CLEC4C, COL5A3, COPB2, COPZ1, CSNK1G1, CUTC, CYP26B1, DAB2IP, DCUN1D3, DDR1, DDTL, DDX55, DNAJA2, DNMT3A, DYNC2I2, EBF4, EFCAB14, EML5, EPHB3, ERH, ERI2, ETFB, ETNK1, EXOSC9, FAM167A, FAM184A, FAM89B, FLT4, FMO5, G3BP2, GAD1, GAL3ST4, GARNL3, GARRE1, GCSAML, GLA, GPD2, GPR180, GVQW3, GXYLT1, HBG2, HBS1L, HDDC3, HIGD1A, HPF1, HTRA2, ICA1L, IFNLR1, IGHMBP2, ILRUN, INPP1, ITGB4, IWS1, JMJD4, KAZN, KCTD17, KIAA0319, KIT, L3MBTL3, LEPROT, LRRC42, LSM3, MACROH2A2, MAN1C1, MAP3K6, MAP3K9, MATR3, MCC, MED17, MED27, MEF2C, MERTK, MFSD1, MOB3B, MPC1, MSH3, MTDH, MTRF1L, NAT9, NCOR1, NDST1, NEFH, NEIL1, NGRN, NKRF, NLE1, NPTXR, NRAS, NT5DC2, NUDT17, PARP3, PARVB, PET100, PIGS, PLA2G4A, PLAAT4, PLEKHA3, PLEKHM2, PMS2, POLDIP3, POLR2J2, POU5F2, PPP2CB, PPP2R3B, PSMD11, PSMD3, PTPRN2, PXDN, RAP1B, RASGRP2, RCN1, RFX5, RGL3, RGPD1, RGS12, RIMKLB, RNF168, RNF214, RNF227, RPS26, RSF1, RSU1, RWDD3, SACM1L, SAPCD2, SDHAF3, SDR42E1, SDSL, SFXN2, SH3BGRL, SHQ1, SLC25A23, SLC39A14, SLC39A9, SLC9A9, SLX9, SMIM14, SMIM15, SMIM35, SNN, SNX19, SPART, SPATA20, SREBF1, SRP14, SS18L1, SSTR3, SULT1A2, SV2A, SYDE2, TAF2, TAF6L, TAFA1, TFIP11, THEM6, THOC2, THOC7, TLR3, TMEM229B, TMEM260, TMEM51, TMEM60, TNFRSF18, TOX2, TRMO, TRMT61A, TRPC1, TTC9, UBAC2, UBE2F, UBE2Q1, UBE2Z, UEVLD, USO1, USP30, VWA5A, WDR44, WDR62, WDR73, WDR86, WRAP53, YKT6, ZBTB16, ZC3H7A, ZFP91, ZNF287, ZNF404, ZNF415, ZNF483, ZNF486, ZNF785, ZNF90, ZXDA
Column: mmc6.xlsx-All_samples_V3A_cor_with_V3B-Correlation_stronger_than_0_35_are_P_0_05_those_stronger_than_0_6_are_FDR_0_1

Genes (93): AP3D1, ATP5MC1, ATP6V0D1, ATRX, BLCAP, BRWD1, CACTIN, CAMTA2, CCP110, CDHR3, CEP120, CEP350, CLEC12A, COLGALT1, COPG2, CWC15, DAPK3, DUSP7, E4F1, ELF1, ELF4, EMC7, ENTREP3, FAM81B, G6PD, GFER, GTF3C2, HBS1L, HELLS, HMGB1, HMGN1, HNRNPLL, IFT80, INTS1, IRF5, ISOC2, ITGB2, KCNQ1, KLF13, MAP3K11, MED17, MRPS31, MTRF1L, NASP, NEXN, NRROS, OGDH, PALS1, PAWR, POLR2A, PRRC2A, PSIP1, PTP4A3, PTS, PWWP2B, RAB34, RAP1B, RCBTB2, RFX1, RHOB, RNF135, RNF227, RO60, RPS6KB1, S1PR2, SCAP, SH2D3C, SLC39A9, SMARCD2, SMC4, SNAPC2, SORT1, TARS3, TBC1D10A, TCEA2, TERF1, TLK1, TOR4A, TP53BP1, TRA2A, TRIP11, TSPYL2, TXLNB, UBA1, ZBTB1, ZBTB7A, ZC3H13, ZC3HC1, ZCRB1, ZNF160, ZNF326, ZNF75A, ZNF865
Column: mmc6.xlsx-BNT162b2_V0_vs_V2B-Correlation_stronger_than_0_28_are_P_0_05_those_stronger_than_0_4_are_FDR_0_1

Genes (8): APOC2, APOH, C9, HRG, ITIH2, LRG1, SAA4, SERPINA3
Column: mmc5.xlsx-Differential_Proteins-Differential_abundance_analysis_performed_using_Limma
Caption: changes in the expression of nine proteins in plasma at V1 relative to V0 (**Table S4**)  Table S4. Proteomics and lipidomics results, related to Figure 2

Genes (362): ACP1, ADD1, ADD2, ADIPOR1, AKT1S1, ALDH5A1, ALPL, AMPD2, ANK1, ANKRD9, AP2B1, AP2M1, APOBEC3B, ARHGEF12, ARHGEF37, ARHGEF40, ARL4A, ARL6IP1, ASCC2, ATOSB, BAG1, BBOF1, BCAM, BCL2L1, BCL2L13, BHLHE40, BHLHE41, BLOC1S6, BLVRB, BNIP3L, BPGM, BSG, C1orf116, C9orf40, C9orf78, CA1, CAMK1D, CAPN5, CAPRIN2, CARM1, CASTOR2, CAT, CBX5, CCNA2, CCNDBP1, CCNF, CCNI, CD38, CDC34, CDC42BPA, CDKL1, CDKN1C, CISD2, CLIC2, CLK3, CMAS, CNIH3, COL4A4, CREG1, CTNNA1, CTNNAL1, CTSB, CUL4A, CYBRD1, DAAM2, DCAF10, DCAF12, DCUN1D1, DDX39A, DENND5B, DERL3, DHFR, DHX40, DMAC2L, DNAJA2, DNAJA4, DNAJB2, DPCD, DPM2, DYRK3, E2F2, EHBP1L1, EIF1B, EIF2AK1, EMC3, ENTPD5, EPAS1, EPB41, EPB42, EPSTI1, EVI5, FAM117A, FAM174B, FAM20B, FAT1, FAXDC2, FBXL4, FBXO7, FBXO9, FECH, FEM1A, FGFR1OP2, FKBP11, FOXO3, FUNDC2, FZR1, GABARAPL2, GALM, GALNT5, GALNT6, GAS7, GATA1, GCLC, GDE1, GFOD2, GID4, GID8, GLRX, GLRX5, GLUL, GMPR, GNPNAT1, GPCPD1, GPR146, GPR55, GSPT1, GUCD1, GYPC, H1-5, H2AC14, H2BC14, H2BC17, H2BC26, H2BC9, H3C12, H3C3, H3C7, H3C8, HAGH, HBA1, HBA2, HDAC6, HDGF, HECTD4, HELLS, HIPK1, HK1, ICOS, IFI27, IFT52, IGF2BP2, IRF4, ISCA1, ITLN1, ITM2C, JAZF1, JCHAIN, KANK1, KANK2, KAT2B, KCNA2, KLF1, KNDC1, KRT1, LEPR, LGALS3, LGMN, LMAN1, LMOD1, LTBP2, LY6E, LYL1, MAF1, MANEA, MAOA, MAP2K3, MAP2K7, MARCHF3, MARCHF8, MARF1, MBNL3, MCM6, MCOLN1, MED25, MFSD2B, MICAL2, MIMS2, MIX23, MKRN1, MOSPD1, MPP1, MPZL1, MRC2, MXI1, MYDGF, MZB1, NATD1, NCOA4, NEURL1, NFIX, NINJ2, NSUN3, NT5DC2, NUDT4, OAS1, OAS2, ODAD4, OPA1, OPTN, OR2W3, OSBP2, PAGE2B, PBX1, PCBP2, PCTP, PDZK1IP1, PERP, PGM2L1, PIGC, PIM1, PIP4K2A, PIP5K1B, PITHD1, PLCL2, PLEK2, PLK1, PLPP5, PLVAP, PMM2, POC1B, POLR1D, PPBP, PPM1A, PPM1F, PPP2R5B, PPP3R1, PRDX4, PRDX6, PRR11, PRR5, PSAT1, PSMA5, PSME4, PSMF1, PTGES3, PTTG1, RAB2B, RAB3IL1, RAB5B, RAB6C, RABGAP1L, RAD23A, RANBP10, RBM38, RCOR3, RFX2, RGS10, RHD, RIOK3, RLIG1, RMND5A, RNF10, RNF11, RNF123, RNF14, RNF152, RNF182, ROPN1L, RPIA, RRM2, RTN1, SEC11C, SEC14L4, SELENOK, SESN3, SHISA4, SIAH2, SLC14A1, SLC1A4, SLC1A5, SLC25A37, SLC25A38, SLC25A39, SLC25A51, SLC2A11, SLC31A2, SLC44A1, SLC4A1, SLC6A9, SLC8A1, SLFN14, SMIM5, SNCA, SNX3, SNX4, SP140, SPECC1, SPTB, SRRD, SRSF8, SSPN, ST13, STAU1, STMN1, STMP1, STOM, STRADB, STT3A, SUDS3, TANGO2, TBC1D22B, TBCEL, TCP11L2, TENT5C, TESC, TFDP1, TK1, TMC5, TMEM156, TMEM183A, TMEM63B, TMOD1, TNFRSF17, TNS1, TPGS2, TPM1, TRAK1, TRAK2, TRAM2, TRIM10, TRIM23, TRIM58, TRIP12, TSLIG3A, TSPAN5, TTL, TXNDC5, TXNRD2, TYMS, UBAP1, UBB, UBE2H, UBE2O, UHRF1, USP12, VCF1, VTI1B, VWCE, WASF2, WDR26, WDR45, WNK1, XK, YBX1, YIPF6, YOD1, ZBP1, ZBTB44, ZER1, ZFAND4, ZNF653, ZRANB1
Column: mmc3.xlsx-V1_ChAdOx1-S-EdgeR_analysis_comparing_V0_vs_V1_for_ChAdOx1-S; mmc3.xlsx-V1_ChAdOx1-S-Unnamed_6
Caption: third (V3A) doses, generating more than 12 billion reads across 263 samples (Figure S3A, **Table S2**)  Table S2. RNA-seq data, differentially expressed genes at each timepoint, pathway, and blood transcriptional module (BTM) analysis, related to Figures 2 and 3

Genes (495): ABCB10, ABCB8, ABCB9, ABCC4, ACBD4, ACP1, ADD1, ADIPOR1, AGO2, AHSP, AKT1S1, ALAS2, ALDH5A1, ANK1, ANKRD9, AP2A1, AP2B1, AP2M1, AQP1, ARF1, ARHGEF12, ARHGEF37, ARL4A, ARL6IP1, ARMC8, ASCC2, ATOSB, ATP6V0C, BABAM1, BAG1, BAG6, BBOF1, BCAM, BCL2L1, BCL2L13, BECN1, BHLHE41, BLNK, BLOC1S6, BLVRB, BNIP3L, BPGM, BSG, C11orf58, C1orf116, C4BPA, C8orf88, C9orf153, C9orf40, C9orf78, CALCOCO2, CALU, CAMK1D, CAPN5, CAPRIN2, CARM1, CASTOR2, CAT, CBX5, CCNA2, CCNDBP1, CCNI, CD38, CDC34, CDC42BPA, CDCA8, CDKL1, CDKN1C, CHMP4B, CHST7, CISD2, CLEC16A, CLIC2, CLPTM1L, CMAS, CNIH3, COL4A4, COPS2, COPS3, CR1L, CRAT, CREB3L2, CREG1, CTNNA1, CTNNAL1, CTSB, CUL4A, CYBRD1, DCAF12, DCAF6, DCPS, DCUN1D1, DDX39A, DDX6, DENND4A, DENND5B, DERL3, DGKA, DHFR, DHX40, DMTN, DNAJA2, DNAJA4, DNAJB2, DPCD, DPM2, DYNC2I2, DYRK3, DYRK4, E2F2, EAF2, ECSIT, EIF1B, EIF2AK1, EIF4EBP2, ELL2, ELOB, ELOF1, EMC3, ENTPD5, EPAS1, EPB41, EPB42, EPSTI1, EVI5, FABP5, FAM117A, FAM20B, FAT1, FAXDC2, FBXO7, FBXO9, FCRL5, FECH, FEM1A, FGFR1OP2, FIS1, FKBP11, FKBP1B, FOXO3, FOXO4, FRMD4A, FUNDC2, FURIN, FZR1, GABARAPL2, GALM, GARS1, GAS2L3, GAS7, GATA1, GBGT1, GCLC, GDE1, GFOD2, GID4, GID8, GLCCI1, GLRX5, GLUL, GMPR, GPR146, GPX1, GRINA, GSPT1, GUCD1, GUK1, GYPB, GYPC, H1-5, H2AC14, H2BC14, H2BC26, H2BC9, H3C12, H3C3, H3C8, HAGH, HBA1, HBA2, HBQ1, HDAC6, HDGF, HEBP1, HECTD4, HEMGN, HIBCH, HIPK1, HK1, HMGB3, HMOX1, HPS1, HSP90B1, HSPD1, HYOU1, ICOS, IFI27, IFIT1B, IFT52, IGF2BP2, IGLL5, IL3RA, INPP5K, IRF4, ISCA1, ITLN1, ITM2C, JAZF1, JCHAIN, KANK1, KANK2, KAT2B, KEL, KLF1, KLHL14, KNDC1, KRT1, LAMA5, LAMC1, LEPR, LGALS3, LGMN, LMAN1, LMOD1, LTBP2, LYL1, LYPD2, MAD2L2, MAF1, MANF, MAOA, MAP2K3, MAPK1, MARCHF2, MARCHF3, MARCHF8, MARF1, MARK3, MBNL3, MCEE, MCOLN1, MCUB, MED25, MFSD2B, MICAL2, MIMS2, MIX23, MKRN1, MOB2, MOSPD1, MPC2, MPP1, MPZL1, MRC2, MRPL19, MRPS31, MTPN, MXI1, MYDGF, MYL6, MZB1, NAP1L4, NATD1, NCOA4, NEDD4L, NEURL1, NFIX, NINJ2, NRXN3, NSUN3, NT5DC2, NUDT4, NUGGC, NUP98, OAS1, OAZ1, OAZ2, ODAD4, ODC1, OPA1, OPTN, OR2W3, ORMDL3, OSBP2, P2RX5, PAGE2B, PARM1, PCBP1, PCBP2, PCGF5, PCTP, PDCD10, PDIA4, PDIA5, PDIA6, PDZK1IP1, PERP, PGM2L1, PIGC, PIM1, PINK1, PIP4K2A, PIP5K1B, PITHD1, PLCL2, PLEK2, PLK1, PLPP5, PLVAP, PMM2, PNPLA2, POC1B, POLL, POLR1D, POU2AF1, PPBP, PPM1A, PPM1F, PPP1CB, PPP2R5B, PPP3R1, PRDX4, PRDX5, PRDX6, PRR5, PSAT1, PSME4, PSMF1, PTGES3, PTMS, PTPN9, PTTG1, R3HDM4, RAB11B, RAB2B, RAB30, RAB3IL1, RAB3IP, RAB5B, RAB6A, RAB6C, RABGAP1L, RAD23A, RANBP10, RBM38, RCOR3, RFX2, RGS10, RGS6, RHBDD1, RHD, RILP, RIOK3, RLIG1, RMC1, RMND5A, RNF10, RNF11, RNF123, RNF14, RNF152, RNF175, RNF182, RNF19A, ROGDI, RPIA, RPN2, RRM2, RUNDC3A, SEC11C, SEC14L1, SEC14L4, SEC61G, SEL1L3, SELENOK, SESN3, SFRP2, SHARPIN, SHISA4, SHISA7, SIAH2, SKP1, SLAMF1, SLC14A1, SLC17A9, SLC1A4, SLC1A5, SLC25A37, SLC25A38, SLC25A39, SLC25A51, SLC2A1, SLC35B1, SLC35F2, SLC43A1, SLC44A1, SLC48A1, SLC4A1, SLC6A8, SLC6A9, SLFN14, SLX4IP, SMIM5, SNCA, SNX3, SNX4, SP140, SPECC1, SPTA1, SPTB, SRRD, SRSF1, SSPN, SSR3, ST13, ST6GALNAC4, STAU1, STK11, STMN1, STMP1, STRADB, STT3A, SUDS3, SVBP, TAL1, TANGO2, TBC1D22B, TBCEL, TCEANC, TCP11L2, TENT5C, TESC, TFDP1, TFDP2, TLN2, TMC5, TMEM156, TMEM183A, TMEM63B, TMEM87B, TMOD1, TMX2, TNFRSF13B, TNFRSF17, TNS1, TOMM34, TPD52, TPGS2, TPM1, TRAK2, TRAM2, TRIM10, TRIM23, TRIM58, TRIP12, TSPAN2, TSPAN5, TSPAN7, TTPAL, TUBB2A, TXNDC11, TXNDC5, UBAP1, UBB, UBE2B, UBE2H, UBE2O, UBL7, UBXN10, UBXN6, UQCC1, USP12, USP31, USP32, VCF1, VPS28, VTI1B, VWCE, WASF2, WDR13, WDR26, WDR45, XBP1, YBX1, YBX3, YIPF6, YOD1, YPEL3, ZBTB44, ZDHHC3, ZER1, ZFAND4, ZNF653, ZNF706, ZRANB1
Column: mmc3.xlsx-V1_nested-EdgeR_analysis_identifying_differences_between_vaccines_in_V1_response_Compares_V0_vs_V1_for_BNT162b2_vs_ChAdOx1-S_Nested_comparison_see_model_below

Genes (496): ABCB10, ABCB8, ABCB9, ABCC4, ACBD4, ACP1, ADD1, ADIPOR1, AGO2, AHSP, AKT1S1, ALAS2, ALDH5A1, ANK1, ANKRD9, AP2A1, AP2B1, AP2M1, AQP1, ARF1, ARHGEF12, ARHGEF37, ARL4A, ARL6IP1, ARMC8, ASCC2, ATOSB, ATP6V0C, BABAM1, BAG1, BAG6, BBOF1, BCAM, BCL2L1, BCL2L13, BECN1, BHLHE41, BLNK, BLOC1S6, BLVRB, BNIP3L, BPGM, BSG, C11orf58, C1orf116, C4BPA, C8orf88, C9orf153, C9orf40, C9orf78, CALCOCO2, CALU, CAMK1D, CAPN5, CAPRIN2, CARM1, CASTOR2, CAT, CBX5, CCNA2, CCNDBP1, CCNI, CD38, CDC34, CDC42BPA, CDCA8, CDKL1, CDKN1C, CHMP4B, CHST7, CISD2, CLEC16A, CLIC2, CLPTM1L, CMAS, CNIH3, COL4A4, COPS2, COPS3, CR1L, CRAT, CREB3L2, CREG1, CTNNA1, CTNNAL1, CTSB, CUL4A, CYBRD1, DCAF12, DCAF6, DCPS, DCUN1D1, DDX39A, DDX6, DENND4A, DENND5B, DERL3, DGKA, DHFR, DHX40, DMTN, DNAJA2, DNAJA4, DNAJB2, DPCD, DPM2, DYNC2I2, DYRK3, DYRK4, E2F2, EAF2, ECSIT, EIF1B, EIF2AK1, EIF4EBP2, ELL2, ELOB, ELOF1, EMC3, ENTPD5, EPAS1, EPB41, EPB42, EPSTI1, EVI5, FABP5, FAM117A, FAM20B, FAT1, FAXDC2, FBXO7, FBXO9, FCRL5, FECH, FEM1A, FGFR1OP2, FIS1, FKBP11, FKBP1B, FOXO3, FOXO4, FRMD4A, FUNDC2, FURIN, FZR1, GABARAPL2, GALM, GARS1, GAS2L3, GAS7, GATA1, GBGT1, GCLC, GDE1, GFOD2, GID4, GID8, GLCCI1, GLRX5, GLUL, GMPR, GPR146, GPX1, GRINA, GSPT1, GUCD1, GUK1, GYPB, GYPC, H1-5, H2AC14, H2BC14, H2BC26, H2BC9, H3C12, H3C3, H3C8, HAGH, HBA1, HBA2, HBQ1, HDAC6, HDGF, HEBP1, HECTD4, HEMGN, HIBCH, HIPK1, HK1, HMGB3, HMOX1, HPS1, HSP90B1, HSPD1, HYOU1, ICOS, IFI27, IFIT1B, IFT52, IGF2BP2, IGLL5, IL3RA, INPP5K, IRF4, ISCA1, ITLN1, ITM2C, JAZF1, JCHAIN, KANK1, KANK2, KAT2B, KEL, KLF1, KLHL14, KNDC1, KRT1, LAMA5, LAMC1, LEPR, LGALS3, LGMN, LMAN1, LMOD1, LTBP2, LYL1, LYPD2, MAD2L2, MAF1, MANF, MAOA, MAP2K3, MAPK1, MARCHF2, MARCHF3, MARCHF8, MARF1, MARK3, MBNL3, MCEE, MCOLN1, MCUB, MED25, MFSD2B, MICAL2, MIMS2, MIX23, MKRN1, MOB2, MOSPD1, MPC2, MPP1, MPZL1, MRC2, MRPL19, MRPS31, MTPN, MXI1, MYDGF, MYL6, MZB1, NAP1L4, NATD1, NCOA4, NEDD4L, NEURL1, NFIX, NINJ2, NRXN3, NSUN3, NT5DC2, NUDT4, NUGGC, NUP98, OAS1, OAZ1, OAZ2, ODAD4, ODC1, OPA1, OPTN, OR2W3, ORMDL3, OSBP2, P2RX5, PAGE2B, PARM1, PCBP1, PCBP2, PCGF5, PCTP, PDCD10, PDIA4, PDIA5, PDIA6, PDZK1IP1, PERP, PGM2L1, PIGC, PIM1, PINK1, PIP4K2A, PIP5K1B, PITHD1, PLCL2, PLEK2, PLK1, PLPP5, PLVAP, PMM2, PNPLA2, POC1B, POLL, POLR1D, POU2AF1, PPBP, PPM1A, PPM1F, PPP1CB, PPP2R5B, PPP3R1, PRDX4, PRDX5, PRDX6, PRR5, PSAT1, PSME4, PSMF1, PTGES3, PTMS, PTPN9, PTTG1, R3HDM4, RAB11B, RAB2B, RAB30, RAB3IL1, RAB3IP, RAB5B, RAB6A, RAB6C, RABGAP1L, RAD23A, RANBP10, RBM38, RCOR3, RFX2, RGS10, RGS6, RHBDD1, RHD, RILP, RIOK3, RLIG1, RMC1, RMND5A, RNF10, RNF11, RNF123, RNF14, RNF152, RNF175, RNF182, RNF19A, ROGDI, RPIA, RPN2, RRM2, RUNDC3A, SEC11C, SEC14L1, SEC14L4, SEC61G, SEL1L3, SELENOK, SESN3, SFRP2, SHARPIN, SHISA4, SHISA7, SIAH2, SKP1, SLAMF1, SLC14A1, SLC17A9, SLC1A4, SLC1A5, SLC25A37, SLC25A38, SLC25A39, SLC25A51, SLC2A1, SLC35B1, SLC35F2, SLC43A1, SLC44A1, SLC48A1, SLC4A1, SLC6A8, SLC6A9, SLFN14, SLX4IP, SMIM5, SNCA, SNX3, SNX4, SP140, SPECC1, SPTA1, SPTB, SRRD, SRSF1, SSPN, SSR3, ST13, ST6GALNAC4, STAU1, STK11, STMN1, STMP1, STRADB, STT3A, SUDS3, SVBP, TAL1, TANGO2, TBC1D22B, TBCEL, TBCEL-TECTA, TCEANC, TCP11L2, TENT5C, TESC, TFDP1, TFDP2, TLN2, TMC5, TMEM156, TMEM183A, TMEM63B, TMEM87B, TMOD1, TMX2, TNFRSF13B, TNFRSF17, TNS1, TOMM34, TPD52, TPGS2, TPM1, TRAK2, TRAM2, TRIM10, TRIM23, TRIM58, TRIP12, TSPAN2, TSPAN5, TSPAN7, TTPAL, TUBB2A, TXNDC11, TXNDC5, UBAP1, UBB, UBE2B, UBE2H, UBE2O, UBL7, UBXN10, UBXN6, UQCC1, USP12, USP31, USP32, VCF1, VPS28, VTI1B, VWCE, WASF2, WDR13, WDR26, WDR45, XBP1, YBX1, YBX3, YIPF6, YOD1, YPEL3, ZBTB44, ZDHHC3, ZER1, ZFAND4, ZNF653, ZNF706, ZRANB1
Column: mmc3.xlsx-V1_nested-Unnamed_6

Genes (486): ABCC5, ABTB2, ACOT9, ADA2, ADAMTS1, ADAMTS5, ADAP2, ADAR, ADPRH, AGRN, AIM2, ALDH1A1, ALPL, ANKDD1A, ANKFY1, ANKRD22, ANXA3, ANXA5, AOC1, AOC3, AP5B1, APOBEC3A, APOBEC3B, APOBEC3F, APOL1, APOL2, APOL3, APOL4, APOL6, AREG, ASCL2, ASGR2, ASPHD2, ASPRV1, ATF3, ATF5, ATG3, ATOH8, ATP1B1, ATP1B3, BAIAP3, BAK1, BATF2, BATF3, BAZ1A, BLVRA, BMX, BNC2, BRICD5, BST2, BTN3A1, C17orf107, C1QA, C1QB, C2, C3AR1, C4BPA, CA4, CACNA1A, CACNA1E, CACNB4, CALHM6, CARD16, CASP1, CASP4, CASP5, CASP7, CBR1, CCDC146, CCL2, CCN3, CCNJL, CCR1, CCRL2, CD274, CD300E, CD300LD, CD38, CD40, CD74, CDH2, CDHR1, CDKN1C, CEACAM1, CES1, CGAS, CHI3L1, CHMP5, CIMAP1B, CLEC2B, CLEC6A, CLMB, CMPK2, CMTR1, CNDP2, CNTNAP3, CNTNAP3C, COL4A4, CTSL, CXCL1, CXCL10, CXCL8, CXCL9, CYBB, CYP4F22, DAAM2, DAPP1, DDIAS, DDIT4, DDX60, DDX60L, DHRS12, DHRS9, DHX58, DISC1, DLEC1, DLG5, DMXL2, DNAJB5, DOCK4, DOK4, DRAP1, DRC12, DRC4, DRC8, DSC1, DTX3L, DUSP3, DUSP5, DUSP6, DYNLT1, EIF2AK2, EPB41L3, EPSTI1, ERAP2, ERLIN1, ETV7, EXOC3L1, FAM241A, FAM8A1, FANCA, FAS, FAT4, FBXO39, FBXO6, FCER1G, FCGR1A, FCN1, FFAR2, FGD2, FGD6, FGF13, FGL2, FLVCR2, FMNL2, FOLR2, FOSB, FRMD3, FYB1, GADD45B, GADD45G, GALM, GALNT14, GALNT3, GAS6, GBP1, GBP2, GBP3, GBP4, GBP5, GBP6, GCH1, GIMAP4, GJB6, GK, GLRX, GM2A, GNB4, GPBAR1, GPR65, GPR84, GRAMD1B, GRAMD1C, GRIN3A, GSDMD, H3C3, H3C8, HCAR3, HELZ2, HERC5, HERC6, HES4, HEY1, HLA-DMA, HLA-DPA1, HLA-DPB1, HLA-DRA, HLA-DRB1, HLA-DRB5, HORMAD1, ICAM1, IDO1, IFI16, IFI27, IFI30, IFI35, IFI44, IFI44L, IFI6, IFIH1, IFIT1, IFIT2, IFIT3, IFIT5, IFITM1, IFITM3, IFT56, IGFLR1, IL15, IL1RN, IL31RA, IL4I1, IRF1, IRF5, IRF7, IRF9, IRS2, ISG15, ISG20, ITGB4, ITPRIPL2, JAK2, KARS1, KAZN, KCNH8, KCNJ15, KCNJ2, KCNMA1, KCNMB1, KIAA0319, KIAA1958, KIT, KLF5, KLHDC7B, KPTN, KREMEN1, L1TD1, LACC1, LACTB, LAMP3, LAP3, LGALS3BP, LGALS9, LHFPL2, LILRB1, LILRB4, LIMK1, LIMK2, LMNB1, LMO2, LOC124904411, LOXL3, LPCAT2, LTK, LY6E, LYSMD2, LYVE1, MAFB, MAFF, MARCO, MEGF6, MICB, MLKL, MOV10, MR1, MRPL44, MS4A4A, MS4A7, MSR1, MSRB2, MT1E, MT2A, MTHFD2, MTMR11, MX1, MX2, MYBPH, MYO5C, MYOF, NAPA, NBN, NCF1, NECAB2, NEXN, NFE2L3, NFKBIE, NHSL1, NLRC5, NMI, NOD2, NPC2, NRCAM, NRN1, NRXN1, NT5C3A, NTNG2, NUB1, NUCB1, OAS1, OAS2, OAS3, OASL, OR52K1, ORM1, OTOF, OTX1, P2RX7, P2RY14, PARP10, PARP11, PARP12, PARP14, PARP3, PARP9, PDCD1LG2, PEG10, PHACTR1, PHF11, PIK3AP1, PLA2G4A, PLA2G4C, PLAAT4, PLB1, PLEK, PLEKHO1, PLSCR1, PML, POLB, PPARGC1B, PRLR, PROK2, PRR11, PRRG4, PSMA4, PSMB10, PSMB8, PSMB9, PSME1, PSME2, PSTPIP2, PTGDR, RAB20, RAB24, RAB36, RAB39A, RBCK1, REC8, RFLNB, RGS1, RHBDF2, RIGI, RIPK2, RMI2, RNASE2, RNF213, RRAS, RRM2, RSAD2, RTP4, RUBCNL, RUFY4, SAMD4A, SAMD9, SAMD9L, SAMHD1, SAT1, SCARB2, SCARF1, SCIMP, SCO2, SDC2, SDC3, SECTM1, SELL, SEPTIN4, SERPINB9, SERPING1, SESTD1, SH3RF1, SHFL, SHISA5, SHTN1, SIGLEC1, SIGLEC16, SIGLEC6, SIPA1L1, SIRPD, SLAMF7, SLAMF8, SLC26A8, SLC27A3, SLC2A6, SLC49A3, SLC6A12, SLC7A7, SMCO4, SNX10, SNX20, SOCS1, SORT1, SOWAHD, SP100, SP110, SP140, SPATS2L, SPP1, SQOR, SRBD1, SRC, SRGAP2, SSPN, STAC3, STAT1, STAT2, STN1, STOML1, STX11, SUCNR1, SYNPO2, TAP1, TAP2, TASL, TCF7L2, TCN2, TDRD7, TENT5A, TFEC, THBD, TIFA, TIMM10, TK1, TLR7, TMEM123, TMEM140, TMEM150B, TMEM268, TNF, TNFAIP2, TNFAIP6, TNFSF10, TNFSF13B, TNNT1, TOR1B, TP53INP2, TPPP, TRAFD1, TRANK1, TRIM21, TRIM22, TRIM38, TRIM5, TRIM6, TRIM69, TSPEAR, TTC21A, TYMP, TYMS, UBE2L6, UHRF1, UNC93B1, USP18, VAMP5, VPS9D1, WARS1, WDFY1, WSB2, XAF1, XRN1, ZBP1, ZCCHC2, ZNF438, ZNF608, ZNF684, ZNF703, ZNFX1, ZNG1B
Column: mmc3.xlsx-V2A_BNT162b2-EdgeR_analysis_comparing_V0_vs_V2A_for_BNT162b2

Genes (487): ABCC5, ABTB2, ACOT9, ADA2, ADAMTS1, ADAMTS5, ADAP2, ADAR, ADPRH, AGRN, AIM2, ALDH1A1, ALPL, ANKDD1A, ANKFY1, ANKRD22, ANXA3, ANXA5, AOC1, AOC3, AP5B1, APOBEC3A, APOBEC3B, APOBEC3F, APOL1, APOL2, APOL3, APOL4, APOL6, AREG, ASCL2, ASGR2, ASPHD2, ASPRV1, ATF3, ATF5, ATG3, ATOH8, ATP1B1, ATP1B3, BAIAP3, BAK1, BATF2, BATF3, BAZ1A, BLVRA, BMX, BNC2, BRICD5, BST2, BTN3A1, C17orf107, C1QA, C1QB, C2, C3AR1, C4BPA, CA4, CACNA1A, CACNA1E, CACNB4, CALHM6, CARD16, CASP1, CASP4, CASP5, CASP7, CBR1, CCDC146, CCL2, CCN3, CCNJL, CCR1, CCRL2, CD274, CD300E, CD300LD, CD38, CD40, CD74, CDH2, CDHR1, CDKN1C, CEACAM1, CES1, CGAS, CHI3L1, CHMP5, CIMAP1B, CLEC2B, CLEC6A, CLMB, CMPK2, CMTR1, CNDP2, CNTNAP3, CNTNAP3C, COL4A4, CTSL, CXCL1, CXCL10, CXCL8, CXCL9, CYBB, CYP4F22, DAAM2, DAPP1, DDIAS, DDIT4, DDX60, DDX60L, DHRS12, DHRS9, DHX58, DISC1, DLEC1, DLG5, DMXL2, DNAJB5, DOCK4, DOK4, DRAP1, DRC12, DRC4, DRC8, DSC1, DTX3L, DUSP3, DUSP5, DUSP6, DYNLT1, EIF2AK2, EPB41L3, EPSTI1, ERAP2, ERLIN1, ETV7, EXOC3L1, FAM241A, FAM8A1, FANCA, FAS, FAT4, FBXO39, FBXO6, FCER1G, FCGR1A, FCGR2C, FCN1, FFAR2, FGD2, FGD6, FGF13, FGL2, FLVCR2, FMNL2, FOLR2, FOSB, FRMD3, FYB1, GADD45B, GADD45G, GALM, GALNT14, GALNT3, GAS6, GBP1, GBP2, GBP3, GBP4, GBP5, GBP6, GCH1, GIMAP4, GJB6, GK, GLRX, GM2A, GNB4, GPBAR1, GPR65, GPR84, GRAMD1B, GRAMD1C, GRIN3A, GSDMD, H3C3, H3C8, HCAR3, HELZ2, HERC5, HERC6, HES4, HEY1, HLA-DMA, HLA-DPA1, HLA-DPB1, HLA-DRA, HLA-DRB1, HLA-DRB5, HORMAD1, ICAM1, IDO1, IFI16, IFI27, IFI30, IFI35, IFI44, IFI44L, IFI6, IFIH1, IFIT1, IFIT2, IFIT3, IFIT5, IFITM1, IFITM3, IFT56, IGFLR1, IL15, IL1RN, IL31RA, IL4I1, IRF1, IRF5, IRF7, IRF9, IRS2, ISG15, ISG20, ITGB4, ITPRIPL2, JAK2, KARS1, KAZN, KCNH8, KCNJ15, KCNJ2, KCNMA1, KCNMB1, KIAA0319, KIAA1958, KIT, KLF5, KLHDC7B, KLRC4-KLRK1, KPTN, KREMEN1, L1TD1, LACC1, LACTB, LAMP3, LAP3, LGALS3BP, LGALS9, LHFPL2, LILRB1, LILRB4, LIMK1, LIMK2, LMNB1, LMO2, LOXL3, LPCAT2, LTK, LY6E, LYSMD2, LYVE1, MAFB, MAFF, MARCO, MEGF6, MICB, MLKL, MOV10, MR1, MRPL44, MS4A4A, MS4A7, MSR1, MSRB2, MT1E, MT2A, MTHFD2, MTMR11, MX1, MX2, MYBPH, MYO5C, MYOF, NAPA, NBN, NCF1, NECAB2, NEXN, NFE2L3, NFKBIE, NHSL1, NLRC5, NMI, NOD2, NPC2, NRCAM, NRN1, NRXN1, NT5C3A, NTNG2, NUB1, NUCB1, OAS1, OAS2, OAS3, OASL, OR52K1, ORM1, OTOF, OTX1, P2RX7, P2RY14, PARP10, PARP11, PARP12, PARP14, PARP3, PARP9, PDCD1LG2, PEG10, PHACTR1, PHF11, PIK3AP1, PLA2G4A, PLA2G4C, PLAAT4, PLB1, PLEK, PLEKHO1, PLSCR1, PML, POLB, PPARGC1B, PRLR, PROK2, PRR11, PRRG4, PSMA4, PSMB10, PSMB8, PSMB9, PSME1, PSME2, PSTPIP2, PTGDR, RAB20, RAB24, RAB36, RAB39A, RBCK1, REC8, RFLNB, RGS1, RHBDF2, RIGI, RIPK2, RMI2, RNASE2, RNF213, RRAS, RRM2, RSAD2, RTP4, RUBCNL, RUFY4, SAMD4A, SAMD9, SAMD9L, SAMHD1, SAT1, SCARB2, SCARF1, SCIMP, SCO2, SDC2, SDC3, SECTM1, SELL, SEPTIN4, SERPINB9, SERPING1, SESTD1, SH3RF1, SHFL, SHISA5, SHTN1, SIGLEC1, SIGLEC16, SIGLEC6, SIPA1L1, SIRPD, SLAMF7, SLAMF8, SLC26A8, SLC27A3, SLC2A6, SLC49A3, SLC6A12, SLC7A7, SMCO4, SNX10, SNX20, SOCS1, SORT1, SOWAHD, SP100, SP110, SP140, SPATS2L, SPP1, SQOR, SRBD1, SRC, SRGAP2, SSPN, STAC3, STAT1, STAT2, STN1, STOML1, STX11, SUCNR1, SYNPO2, TAP1, TAP2, TASL, TCF7L2, TCN2, TDRD7, TENT5A, TFEC, THBD, TIFA, TIMM10, TK1, TLR7, TMEM123, TMEM140, TMEM150B, TMEM268, TNF, TNFAIP2, TNFAIP6, TNFSF10, TNFSF13B, TNNT1, TOR1B, TP53INP2, TPPP, TRAFD1, TRANK1, TRIM21, TRIM22, TRIM38, TRIM5, TRIM6, TRIM69, TSPEAR, TTC21A, TYMP, TYMS, UBE2L6, UHRF1, UNC93B1, USP18, VAMP5, VPS9D1, WARS1, WDFY1, WSB2, XAF1, XRN1, ZBP1, ZCCHC2, ZNF438, ZNF608, ZNF684, ZNF703, ZNFX1, ZNG1B
Column: mmc3.xlsx-V2A_BNT162b2-Unnamed_6

Genes (476): ABCA1, ABCD1, ABTB2, ACOT9, ADA2, ADAM22, ADAMTS1, ADAMTS10, ADAP2, ADAR, ADHFE1, ADPRH, AGPAT3, AGRN, AIM2, ALDH2, ANKFY1, ANKRD22, ANKRD36B, ANXA2, ANXA5, AP5B1, APOBEC3A, APOBEC3F, APOBEC3G, APOL1, APOL2, APOL3, APOL6, ARK2N, ARSB, ASGR1, ASPHD2, ATF3, ATF5, AZI2, B2M, BAIAP3, BAK1, BATF2, BATF3, BDH1, BLVRA, BST2, C1GALT1, C1QB, C2, CACNA1A, CALCOCO2, CALHM6, CARD16, CARD6, CASP1, CASP4, CASP5, CASP7, CBR1, CCR1, CCR2, CD247, CD274, CD300C, CD300E, CD300H, CD46, CD74, CDHR1, CDK18, CDKN1A, CEACAM1, CEP126, CEP78, CERS4, CES1, CFAP298-TCP10L, CGAS, CHMP5, CHTF18, CIMAP1B, CLDND2, CLEC2B, CLEC5A, CLEC6A, CLIC3, CMPK2, CMTR1, CNDP2, CNP, COA6, COL13A1, CPVL, CRELD1, CRIM1, CTSF, CTSG, CTSL, CTSS, CTSZ, CXCL10, CXXC5, CYBB, CYFIP1, DAPP1, DDX60, DDX60L, DHRS9, DHX58, DIP2A, DISC1, DLEC1, DLG5, DNAJA1, DOCK4, DPEP3, DPYSL2, DRAP1, DTHD1, DTX3L, DUSP5, DUSP6, DYNLT1, EIF2AK2, EMILIN2, EML6, ENDOV, EPB41L3, EPSTI1, ERN1, ETV7, EXOC3L1, FAM111A, FAM241A, FAM8A1, FANCA, FAR2, FAS, FAT4, FBXO6, FCGR1A, FCN1, FCRL3, FFAR2, FGD2, FGL2, FLVCR2, FOLR2, FRMD3, GADD45B, GALM, GALNT3, GASK1B, GBP1, GBP2, GBP3, GBP4, GBP5, GBP6, GCH1, GIMAP2, GIMAP4, GIMAP8, GK5, GLRX, GM2A, GNB4, GNG5, GOLGA8B, GORASP1, GPBAR1, GPD2, GPR84, GRAMD1B, GRIK4, GRIN3A, GRN, GSTO1, GTPBP1, GTPBP2, GVQW3, HAPLN3, HELZ2, HERC5, HERC6, HES4, HLA-C, HLA-DMA, HLA-DMB, HLA-DPA1, HLA-DPB1, HLA-DRA, HLA-DRB1, HNRNPLL, HPSE, HSH2D, ICA1L, IDO1, IFI16, IFI35, IFI44, IFI44L, IFI6, IFIH1, IFIT1, IFIT2, IFIT3, IFIT5, IFITM1, IFITM3, IFT56, IGSF6, IL15, IL1RN, IL31RA, IL4I1, IRF1, IRF2, IRF5, IRF7, IRF9, ISG15, ISG20, ITGB4, ITPK1, ITPRIPL2, JAK2, KARS1, KCNMA1, KIAA0319L, KIAA1958, KLHDC7B, KLRB1, KLRC1, KLRD1, KLRF1, KPNB1, KPTN, LACTB, LAMP3, LAP3, LGALS3BP, LGALS9, LHFPL2, LILRB1, LILRB4, LLGL2, LMNB1, LMO2, LPAR6, LY6E, LYSMD2, MAD2L1BP, MAFB, MARCHF1, MATCAP1, MATK, MEFV, MICB, MLKL, MMP8, MOV10, MR1, MRPL44, MS4A4A, MT2A, MTHFD2, MTMR11, MX1, MX2, MYOF, NADK, NAGK, NAPA, NBN, NCF1, NFKBIA, NFKBIE, NIPSNAP3A, NLRC5, NMI, NMUR1, NPC2, NRN1, NT5C3A, NTNG2, NUB1, NUCB1, OAS1, OAS2, OAS3, OASL, OGFR, OTOF, P2RX7, P2RY14, PARP10, PARP11, PARP12, PARP14, PARP3, PARP9, PDCD1LG2, PDGFD, PGAP1, PHF11, PHLDB2, PI4K2B, PIK3AP1, PLAAT4, PLCH2, PLEKHF1, PLEKHO1, PLSCR1, PML, PNPT1, POLB, PPM1K, PRKD2, PRR11, PRRG4, PSEN2, PSENEN, PSMA4, PSMB10, PSMB3, PSMB8, PSMB9, PSME1, PSME2, PSTPIP2, PTCH1, PTGDR, PTPRO, PYHIN1, RAB24, RAB36, RAB39A, RAB8A, RBCK1, RBM43, RFLNB, RGL1, RHBDF2, RIGI, RIN2, RIPK2, RMI2, RNASE3, RNF114, RNF213, RPGRIP1L, RRAS2, RSAD2, RTP4, RUBCN, RUFY4, SAMD4A, SAMD9, SAMD9L, SAMHD1, SAT1, SCARB2, SCARF1, SCIMP, SCO2, SDC2, SDC3, SEC24D, SECTM1, SELL, SEMA4C, SEPTIN4, SERPINB9, SERPING1, SH2D1B, SH2D2A, SHFL, SHISA5, SIGLEC1, SLAMF8, SLC27A3, SLC4A5, SLC6A12, SLC7A7, SLFN12, SMCO4, SNX10, SOCS1, SORT1, SP100, SP110, SP140, SPATS2L, SPEF2, SPICE1, SPON2, SQOR, SRC, SRGAP2, SRGAP2B, SRGAP2C, STAC3, STAT1, STAT2, STOML1, STX11, SUCNR1, SYCP2, SYNE1, SYNPO2, SYTL2, TAP1, TAP2, TAPBP, TASL, TCN2, TDRD7, TENT5A, TFEC, THRA, TIFA, TIMM10, TLE1, TLR7, TMEM123, TMEM140, TMEM268, TMEM60, TMEM70, TMSB10, TNF, TNFAIP6, TNFSF10, TNFSF13, TNFSF13B, TOR1B, TPMT, TRAFD1, TRANK1, TRIM14, TRIM21, TRIM22, TRIM25, TRIM26, TRIM38, TRIM5, TRIM6, TRIM66, TRIM69, TTC21A, TYMP, UBE2L6, UBE2S, ULK4, UNC93B1, USP18, UTS2, VAMP3, VAMP5, WARS1, WDFY1, WNT10B, WSB2, XAF1, XRN1, YPEL1, ZBP1, ZBTB16, ZC3HAV1, ZCCHC2, ZNF496, ZNF554, ZNF684, ZNF793, ZNFX1, ZNG1B, ZNG1E
Column: mmc3.xlsx-V2A_ChAdOx1-S-EdgeR_analysis_comparing_V0_vs_V2A_for_ChAdOx1-S; mmc3.xlsx-V2A_ChAdOx1-S-Unnamed_6

Paper: PMC9935276 (part 1 of 2)
